Gene lists read by software from the paper's tables and supplementary files (Rummagene). Names were converted to human gene symbols, whatever the organism studied; row order is not kept.

Genes (79): NEO1, DSG2, HPX, LRG1, ICAM2, SLC25A6, SERPINA1, CADM1, HP, CPQ, BTD, F11, TIMP1, ORM1, PRG4, CLU, FETUB, CNTN4, MMRN1, PIGR, CD109, PON1, TNC, PTPRJ, MFAP4, THBS1, LYVE1, LAMA2, HYOU1, JCHAIN, LCN2, FCGBP, AHSG, VTN, HRG, PROC, APMAP, AFM, LGALS3BP, MPO, ICAM1, AOC3, HLA-A, ANPEP, FGG, PLXNB2, F5, PLXDC2, MRC2, CD163, CTSD, ITIH4, VWF, IGFBP3, ATRN, LAMP2, SERPINA6, CFH, CFI, PLTP, APOB, LUM, KNG1, CFHR3, ECM1, FGA, SERPINA7, DPEP1, ISLR, CD44, SERPINA3, MST1, GOLM1, FN1, NCAM1, CP, KLKB1, CDH5, KDR
Column: emmm0007-1166-sd4.xlsx-88_candidates-Gene_name
Caption: Using the targeted approach, we detected 88 candidate proteins consistently in all plasma samples (**Table EV3**)

Paper: PMC4568950
